Paper: PMC6189192
Source: Rummagene, which extracts columns of genes from supplementary tables. Genes are given as human symbols even where the study used another organism, and not in the table's order.

Column: 41416_2018_253_MOESM4_ESM.xlsx-TF_list-TF
Caption: expression of their annotated targets is associated with these enrichment scores as well (Fig. **3**)  Data Set 3
Genes (570): AATF ABL1 AHR AIP ANKRD1 APBB1 APC APEX1 AR ARID1A ARID1B ARID3A ARNT ASCL1 ATF1 ATF2 ATF3 ATF4 ATF5 ATF6 ATM ATOH1 ATRX BACH1 BARD1 BCL11A BCL11B BCL3 BCL6 BHLHE41 BMAL1 BMAL2 BRCA1 BRD7 BTAF1 BTF3 BTG2 CBX6 CBX7 CBX8 CDCA7L CDX1 CDX2 CEBPA CEBPB CEBPD CEBPE CEBPG CEBPZ CHD4 CIITA CITED2 CLOCK COP1 COPS5 CRABP2 CREB1 CREB3 CREB3L1 CREB5 CREBBP CREM CRTC1 CRX CTBP1 CTCF CTCFL CTNNB1 CUX1 DACH1 DBP DDB2 DDIT3 DEAF1 DEK DLX3 DLX4 DLX5 DNMT1 DNMT3A DNMT3L DR1 E2F1 E2F3 E2F4 E2F6 E2F7 E2F8 E4F1 EAPP ECD EGR1 EGR2 EGR3 EHF EHMT2 EIF2AK2 ELF1 ELF2 ELF3 ELF4 ELK1 ELK3 ELK4 ELL EN1 ENO1 EP300 EPAS1 ERCC2 ERF ERG ESR1 ESR2 ESRRA ESRRG ETS1 ETS2 ETV2 ETV3 ETV4 ETV5 ETV6 EVX1 EWSR1 EZH2 FHL2 FLI1 FOS FOSB FOSL1 FOSL2 FOXA1 FOXA2 FOXC1 FOXD3 FOXE1 FOXF1 FOXF2 FOXG1 FOXH1 FOXL1 FOXL2 FOXM1 FOXN1 FOXO1 FOXO3 FOXO4 FOXP1 FOXP2 FOXP3 FOXQ1 FUS GABPA GATA1 GATA2 GATA3 GATA4 GATA6 GBX2 GCM1 GCM2 GFI1 GFI1B GLI1 GLI2 GLI3 GTF2I GTF3A GZF1 HAND2 HAX1 HBP1 HCFC1 HDAC1 HDAC10 HDAC11 HDAC2 HDAC3 HDAC4 HDAC5 HDAC7 HDAC9 HDGF HES1 HES6 HEXIM1 HEY1 HEY2 HHEX HIC1 HIF1A HINFP HIPK2 HIRA HLF HLTF HMGA1 HMGA2 HMGB2 HNF1A HNF4A HNF4G HOPX HOXA1 HOXA10 HOXA11 HOXA5 HOXA7 HOXA9 HOXB1 HOXB13 HOXB7 HOXC10 HOXC13 HOXC6 HOXC9 HOXD9 HR HSF1 HSF2 HSF4 HTATIP2 ID1 ID2 ID4 IFI16 IKBKB IKZF1 ILF2 ILF3 ING1 ING2 ING4 IRF1 IRF2 IRF3 IRF4 IRF5 IRF7 IRF8 IRF9 ISL1 JDP2 JUN JUNB JUND KAT2B KAT5 KAT6A KCNIP3 KDM2A KDM4C KHDRBS1 KLF10 KLF11 KLF12 KLF13 KLF15 KLF16 KLF2 KLF3 KLF4 KLF5 KLF6 KLF8 KLF9 L3MBTL1 LDB1 LEF1 LHX2 LHX3 LHX4 LIMD1 LMO2 LMO3 LMO4 LMX1B LRRFIP1 LYL1 MAF MAFA MAFB MAFF MAML1 MAX MAZ MBD1 MBD2 MCM2 MCM4 MCM6 MDM4 MECP2 MED1 MED23 MEF2A MEF2C MEF2D MEIS1 MEN1 MITF MLLT10 MLLT3 MLXIPL MRTFA MSC MSX1 MSX2 MTA1 MTA2 MTA3 MTF1 MXD1 MXI1 MYB MYBL2 MYC MYCN MYF5 MYF6 MYOCD MYOD1 MYOG MZF1 NAB2 NANOG NCOA1 NCOA2 NCOA3 NCOA4 NCOA6 NCOR1 NCOR2 NELFB NELFCD NEUROD1 NEUROG3 NF1 NFAT5 NFATC1 NFATC2 NFATC3 NFE2L1 NFE2L2 NFIA NFIB NFIC NFIL3 NFIX NFKB1 NFKB2 NFKBIA NFKBIB NFRKB NFYA NFYB NFYC NHLH2 NKX2-1 NKX2-2 NKX2-5 NKX3-1 NOTCH3 NPAS1 NPAS2 NPM1 NR0B1 NR0B2 NR1D1 NR1H2 NR1H3 NR1H4 NR1I2 NR1I3 NR2C2 NR2E3 NR2F1 NR2F2 NR2F6 NR3C1 NR3C2 NR4A1 NR4A2 NR4A3 NR5A1 NR5A2 NRF1 NRIP1 NRL NUPR1 ONECUT1 ONECUT2 OTX1 OTX2 PA2G4 PARP1 PAWR PAX2 PAX3 PAX4 PAX5 PAX6 PAX8 PBX1 PBX2 PCGF2 PDX1 PER1 PER2 PGR PHB2 PHOX2A PHOX2B PIAS1 PIAS2 PIAS3 PIAS4 PITX1 PITX2 PITX3 PKNOX1 PLAG1 PLAGL1 PLAGL2 PML POLR1A POU1F1 POU2AF1 POU2F1 POU2F2 POU3F2 POU4F1 POU4F2 POU5F1 PPARA PPARD PPARG PPARGC1A PRDM1 PRDM14 PROX1 PTMA PTTG1 PURA RAD51 RARA RARB RARG RB1 RB1CC1 RBBP7 RBL1 RBL2 RBMX RBPJ REL RELA RELB REST RFX1 RFX3 RFX5 RNF14 RORA RREB1 RUNX1 RUNX2 RUNX3 RUVBL1 RXRA SALL3 SALL4 SATB1 SATB2 SERTAD1 SETBP1 SF1 SFPQ SHOX SIM2 SIN3A SIRT1 SIRT2 SIX1 SKI SKIL SLC2A4RG SMAD3 SMAD4 SMAD7 SMARCA1 SMARCA4 SMARCB1 SMURF2 SNAI1 SNAI2 SND1 SOX10 SOX11 SOX17 SOX2 SOX3 SOX4 SOX6 SOX9 SP1 SP2 SP3 SP4 SP7 SPDEF SPEN SPI1 SPIB SPIC SRCAP SREBF1 SREBF2 SRF SRSF1 SRY SSB STAT1 STAT2 STAT3 STAT4 STAT5A STAT5B STAT6 SUGP1 SUPT3H TAF1 TAF4 TAL1 TBP TBPL1 TBX2 TBX21 TBX3 TBX5 TCF12 TCF19 TCF3 TCF4 TCF7L2 TCFL5 TEAD1 TEAD4 TEF TFAP2A TFAP2B TFAP2C TFAP4 TFCP2 TFDP1 TFDP3 TGIF1 THRA THRB TLE5 TLX1 TNFAIP3 TOB1 TP53 TP53BP1 TP63 TP73 TRERF1 TRIB3
